Paper: PMC11129467
Source: Rummagene, which extracts columns of genes from supplementary tables. Genes are given as human symbols even where the study used another organism, and not in the table's order.

Column: 12920_2024_1881_MOESM1_ESM.xlsx-Table_S1-Table_S1_M2_macrophage-related_modular_genes
Genes (866): CXCR1, CYSLTR2, SRGN, C1QC, TNFSF14, FGR, ROBO3, IFI30, P2RY8, FCGR2A, ZBP1, ERFL, NR3C1, IFNG, APOBEC3D, PPP1R16B, LILRB1, BTK, FLVCR2, HCLS1, MS4A2, HAVCR2, CLEC2D, FCMR, CAMK4, IL1B, ZBED2, CD36, PARP12, TMEM140, PLA2G2A, CCL19, CD247, PLA2G7, NAGK, PRKAR2B, CYP4F2, CYP2B6, KCNJ5, PADI4, WFDC10A, RXFP4, PTPRR, ARHGAP30, GPNMB, GNLY, LAG3, IPCEF1, SLAMF7, MMP25, ANKRD33B, CD209, TAP1, RNASE6, KLRC1, RIPOR2, EPB41L3, GLT1D1, IGFLR1, SLC2A5, HK3, GIMAP8, TBX21, SAA2, FPR3, RASAL3, ZBTB32, TNFRSF9, PARP15, SIGLEC10, CST7, FCRL6, MYO5A, IL7R, SMTNL1, MATK, ADM, GLIPR2, XCR1, CLNK, NLRC4, G0S2, VIPR1, HCAR3, CD163, RAB33A, ITK, ZAP70, KIR2DL4, GZMA, UBASH3A, GBP5, NCOR2, DSE, TMEM52B, PROK2, GFI1, UPP1, PYHIN1, ADAP2, ZNF385A, APOE, ATP6V0D2, CD300H, FMNL1, VPREB3, SFMBT2, ITGAX, TCL1A, CARMIL2, BCAT1, SLC9A9, LAP3, FASLG, DRAM1, MSR1, TRPV2, ST6GALNAC2, ITGAD, RBP2, TMEM273, OSM, SIGLEC16, SIGLEC11, VNN2, CD7, PIK3CD, LILRA1, ACOX2, SLC18A2, POU2F2, NTRK1, CD79B, P2RX5, MAL, SLC1A3, CXCR2, SIGLEC1, RAC2, GZMM, BIN2, ZNF831, LILRB5, CP, ADRB2, CD53, TNFRSF10C, ENPP2, OR2I1, CXCL9, SIRPG, ANKRD44, AGAP2, HLA-DOA, CD6, CLEC4D, TLR8, KLRB1, CD4, HLA-DRB1, NIBAN3, CASP10, LRRC36, SPOCK2, CEACAM4, PAX5, MCEMP1, AQP9, ABCD2, TAGAP, CD180, THEMIS, HLA-DOB, CD80, GPR171, ZMYND15, EBI3, HLA-DMA, CXCL11, MS4A4A, CCR7, TYMP, CCL3, TRAT1, CSF3R, VAV1, CD83, IL15, PLEKHO1, CD84, LTA, SAA4, ABI3, CAMP, LAPTM5, TLR10, SIGLEC8, LAIR1, LPXN, S100B, LGMN, ALOX5, SEPTIN6, MS4A1, CD74, CMPK2, SGK2, MNDA, DOCK2, MRC1, CD274, CXCL8, ARHGDIB, GMFG, CCR3, GNB4, TNFRSF13B, IFI44L, P2RY13, BTLA, ATP8B4, PRR33, KMO, HMSD, TIFAB, KYNU, PARVG, KCNJ10, NXPE3, BTN3A2, HS3ST3B1, SHH, SNAI3, COL23A1, EVI2B, GM2A, CYRIA, MMP12, MEFV, APOL1, IL27, BLK, FOLR2, CCR8, RASGRP4, SAA1, FAM20A, NPL, RASGRP1, FLI1, UBASH3B, DOCK10, LILRA6, SIGLEC12, C1QA, CD300LB, HLA-DRB5, BATF, TRIM22, ZNF683, CLEC4E, IL1R2, LAMP3, FCRL2, CD2, P2RY10, CD8B, PNMA3, NCR3, USP18, CEACAM21, CD226, RGS1, DOK2, MOGAT3, FCRLA, ADGRG3, CXCR4, SIGLEC9, CCL13, MCUB, PIK3R6, GIT2, HLA-DPB1, PLA2G4F, VSIG4, GATA1, THEMIS2, JAML, SLCO2B1, MS4A14, LAIR2, SH2D1A, IL18BP, FDCSP, CEBPE, GPR84, SELPLG, CYBB, SPMIP5, HLA-DQB1, RARRES1, SH2D1B, CCDC102B, IL16, CLEC6A, NCF2, CD86, SLA, RAB39B, APOL3, WNT10B, TOX2, FAM78A, IL18R1, TREML1, DHX58, CHI3L2, S1PR4, CR2, TFEC, NCR1, TRIM69, RCSD1, TLR6, PIP4K2A, APOBEC3H, TNFAIP6, MYO1G, CLEC2B, EMILIN2, CD33, SEMA4A, ITGA4, OAS2, NFAM1, CCL4, LTB, LYZ, HIVEP3, STAP1, TIPE2, CCR1, JAK3, LAT2, CNR2, EOMES, DUSP4, CLEC10A, PRAM1, MICB, BATF3, SERPINB9, FCGR3B, HDC, BCL2A1, CBLN3, STX11, CLEC5A, SPATC1, CLIC2, NCF4, IL22RA2, KLRD1, RASGRP3, IFIT2, PTGER2, KLRG1, ARHGAP9, APOL2, RASGRP2, ITM2A, STAT4, TAP2, SLC11A1, XCL1, STOM, HS3ST2, SECTM1, PDE4B, ADAMDEC1, CD300C, OLR1, STAT1, BTBD16, HLA-DRA, LTF, MUC20, DAPP1, FECH, LILRA2, ETS1, CYTH4, NLRP3, LRRK2, ITGAM, SUCNR1, FCER1G, CCL23, ETV7, ARHGAP25, HSD11B1, MS4A7, CEACAM3, IL2RB, SASH3, MAFB, FABP6, TASL, TNF, ITGB2, ITGAE, SCIMP, CXCL13, C3AR1, WAS, BTN3A3, TRAFD1, P2RX1, EVL, ISG20, TNFRSF8, P2RY12, APOBEC3A, APBB1IP, GIMAP4, WDFY4, CPA3, SEPTIN1, LY96, ADAM28, FCAR, FCGR2C, SPIB, PTAFR, SCPEP1, IL18RAP, SAMD9L, NR1I2, CCL22, UBE2L6, P2RY14, GPR174, CD69, CD300A, CCL18, CD19, CCR5, CPM, WIPF1, CMKLR1, IFI44, HLA-B, GPR183, MAP3K8, RASSF2, PIK3AP1, SLFN11, TLR7, PARP9, TCAF2, LST1, RNASE2, FGL2, GNGT2, TREM1, HCAR2, LCP1, GPR34, RHOH, MEP1A, HLA-E, CHST2, S100A9, NCKAP1L, MARCO, TENT5C, CD38, C5AR2, FCRL3, CD40LG, RTP4, SMAP2, TRIB2, FCN1, SLAMF6, VCAM1, MCHR1, CXCR6, PIK3CG, CYSLTR1, PLEKHO2, TIMD4, RASSF5, TNFRSF13C, LYPD5, MARCHF1, CSF2RB, SLC15A3, GPR65, PTCRA, CD3D, ADAM8, GSDMC, ARHGAP15, PLCB2, C16orf54, CLEC7A, SPN, TESPA1, ITGB7, CD48, GPR132, PEAK3, TIGIT, CD52, RAB44, CD28, HVCN1, CPVL, IFI6, LMO4, IL4I1, NLRP1, DBH, RUNX3, ANK1, APOL4, CYP4F22, SAMHD1, B2M, CITED2, GBP1, DRGX, FPR2, BTN3A1, ICOS, LHX2, PRDM8, SOCS3, ACAP1, CD22, DAPK1, CAMK1G, HMOX1, PRDM1, MS4A6A, TRAF3IP3, OASL, NAIP, ASPHD2, AIF1, C5AR1, AXIN2, CD3E, FFAR2, BLVRA, KLHDC7B, IL21R, PKD2L1, DOCK8, ULBP2, OSCAR, TIAM1, TMIGD3, DPYD, IL2RA, IFIT3, TBC1D10C, PDCD1, LY9, TM6SF1, LILRA5, IL10RA, GAPT, HTRA4, GIMAP6, TRAF1, PLCL2, ITPRIPL1, SIRPB1, CLEC12A, SLC7A7, GGTA1, DOCK4, RELT, FMO1, TMEM26, CD163L1, ARHGEF6, ITGAL, PSTPIP1, CD300LF, FCER2, IL6R, SELL, HAMP, MILR1, LIPA, TRPV6, CIITA, VNN1, GAB3, GBP4, IL17REL, PLXNC1, FGFBP2, SGK1, CARD16, PTPN22, TMEM86A, LSP1, AURKC, CSF3, ICAM1, HRH2, CTSW, SLA2, PSMB9, FPR1, UMODL1, LCK, C1QB, TMEM156, SIT1, IL10, SYNE3, SHFL, TNFSF8, ALOX5AP, CASP1, IGSF6, ADGRE2, HAPLN3, RHEX, HMX3, ELOVL3, LILRB2, PDCD1LG2, IRAK3, TNFAIP2, GZMH, APOC1, GPSM3, KLHL6, ST3GAL5, HLA-DQA2, OSR2, APOBEC3G, SLC47A1, SDS, GIMAP7, IL15RA, SHISAL2A, CHIT1, GZMK, AIM2, SLFN12, NCF1, LHFPL7, TDO2, C19orf38, ABCA1, SLC6A12, PRKCH, SLAMF8, CD40, CSF2, GRAP2, CHST11, PTPRC, LILRB3, DCSTAMP, SIGLEC7, GNG2, MPEG1, SOD2, CD37, SYTL3, LRRC8C, CFP, FYB1, KLRC2, IL1RN, SIRPB2, MFNG, EVI2A, IFI16, GNA15, CD8A, RNF43, XIRP1, CTSB, CBR3, LILRA4, ADRB1, TNFSF13B, SPP1, CD3G, HOXD1, ALOX15B, BST2, PIK3R5, ADORA3, GZMB, CRTAM, SLAMF1, GPR141, CD244, SPI1, TLR2, FCGR3A, TLR1, NKG7, CTSL, WARS1, RMC1, HLA-DMB, RAB7B, PREX1, CSF2RA, LCP2, SIGLEC14, SLC37A2, PLEK, IKZF3, LRRC25, CR1, HLA-DQB2, SLC43A3, TYROBP, LILRB4, TREM2, MAP4K1, BTN2A2, CD96, OAS3, M1AP, GJA3, CD72, CLC, ANGPTL6, TNFAIP3, SP140, CHI3L1, TRABD2A, ACP5, STAT2, CD300E, BFSP2, FLT3, DGKA, XAF1, RGS18, CCL5, CCL17, TTC24, FBXO39, ANPEP, HHEX, ST8SIA4, DPEP2, PTGDR, PILRA, PDE6G, HLA-DPA1, AKR1B1, XCL2, KIR3DL2, PNLIPRP2, NOCT, TMEM106A, CMTM2, CD101, CIMAP1B, CCL4L2, DOK3, CCL7, HLA-DQA1, HPSE, RASSF4, TNIP3, ASCL5, PDE6B, CDHR1, CLEC17A, FERMT3, C1orf162, GIMAP1, NLRC5, TCN2, ANXA2R, FGD2, PRKCB, LY86, CSF1R, NFKBIA, FOXP3, S100A8, PRF1, ADA2, IL12RB1, FCRL1, APOBEC3F, CETP, TNFRSF18, EPSTI1, HCK, CCR4, IDO1, CCL3L3, CTLA4, SH2B3, CLEC9A, S100A12, CD1B, KLRK1, CSF1, FCGR1A, RAB42, NLRC3, ADGRE3, CEP85L, SERPINB2, KCNK13, LIMD2, ARMH1, GFRA2, IKZF1, PLAAT4, SIGLEC6, CXCL10, SLAMF9, CD14, P2RX7, PTPN7, ERFE, ADGRE1, CCL8, SAMSN1, MAF, CCR2, PLA2G2D, PATL2, CYP27B1, VSTM1, IRAG2, MX1, KCNJ15, DNAJC5B, IRF1, GABRP, GATA3, MYO1F, STAC3, FCGR2B, MRO, NFATC1, CYTIP, PLCG2, RUFY4, TRPC6, CASS4, HBB, GBP2, ICAM3

Column: 12920_2024_1881_MOESM1_ESM.xlsx-Table_S3-Table_S3_Intersection_of_M2_macrophage-related_genes_and_TAM_marker_genes
Genes (372): SCIMP, CD83, CCL13, TIGIT, HLA-DQA2, PIK3R5, ITGB2, NR3C1, SPP1, RASSF2, CXCL10, TRABD2A, GZMB, HK3, TREM2, CD3E, NAGK, STAT2, CSF3R, SLAMF7, CD96, ETS1, SLC2A5, CLEC4E, IFI44, HLA-DRB5, SFMBT2, GIMAP4, RNF43, DOCK2, HLA-DQA1, HPSE, MATK, CD209, SPOCK2, CD247, C1QB, STX11, HLA-DPB1, CD69, STOM, IGFLR1, IL10, LRRC25, SLAMF8, CXCL9, CLEC5A, TRPV2, CTSB, CD8A, SECTM1, SH2B3, HMOX1, HLA-DMB, CLEC7A, GBP1, CD7, SELPLG, UBASH3B, TIPE2, TNFSF13B, LILRB5, PLEKHO1, LAIR1, MMP12, SLAMF9, CCL18, FPR3, AXIN2, AQP9, GNLY, ICAM3, STAT4, CLEC2B, LTB, TLR2, IFIT2, VSIG4, MNDA, LAP3, SEMA4A, GM2A, LCP2, GNG2, MS4A7, FGD2, IL2RA, RNASE2, PILRA, OLR1, CD300E, FERMT3, TRAF1, PREX1, DOK3, FGR, FLVCR2, MS4A6A, STAC3, DAPK1, SLC43A3, FCGR2B, ENPP2, ADAP2, GIT2, CD300C, MAFB, FCER1G, SIGLEC7, IFI44L, SERPINB9, CD3G, CLIC2, LILRB2, CCL4, FAM20A, IFI6, HVCN1, OSCAR, GPSM3, LMO4, KLRB1, CCL4L2, OAS2, GNB4, LAT2, CASP1, SLC15A3, EPB41L3, CLEC2D, GPR84, BCAT1, ACAP1, SLC7A7, CSF2RA, DOCK10, S100A9, IRF1, P2RY10, HLA-DOA, C1QA, IL7R, GPR183, CLEC10A, IL1B, SPI1, S100B, ABCA1, TNF, PTPN7, LYZ, NAIP, CXCL8, SGK1, IGSF6, DRAM1, LILRB3, DOCK4, DOK2, CD74, SDS, CYTIP, ALOX5AP, C5AR1, RAC2, SLCO2B1, PLA2G2A, LCP1, ADAM8, AIF1, CST7, ITGAX, EPSTI1, HAVCR2, GZMM, ALOX5, IFI30, GNA15, BTK, C1QC, CSF2RB, ITGAE, CD52, CD274, PRKCH, CTSW, PLEKHO2, LPXN, CD80, IL1RN, MAF, CD3D, CD300A, BATF, MYO1F, NLRP3, UPP1, DUSP4, TRAT1, MS4A4A, CD2, CD84, CCL3, LY86, SOD2, THEMIS2, STAT1, NFAM1, PLEK, KMO, CD300LF, FPR1, TYROBP, UBE2L6, OSM, SIGLEC1, TMEM106A, CYBB, IL18BP, MSR1, CD14, CIITA, CARD16, LGMN, NCF4, MRC1, CCL3L3, MPEG1, LIMD2, ISG20, RARRES1, CPVL, EVL, ZNF385A, NCF1, PARP12, ADAMDEC1, APOC1, CYTH4, IFIT3, AKR1B1, LILRB1, GPR34, PLA2G7, GBP4, LY96, P2RX7, VAV1, LILRB4, LAPTM5, RAB7B, ADGRE2, ICOS, SRGN, ITM2A, RASGRP3, KLHL6, LST1, BTN3A2, HLA-DRA, BST2, SLC37A2, NPL, KYNU, BCL2A1, RHOH, SAMHD1, MARCO, GNGT2, LIPA, CIMAP1B, HLA-DRB1, RASSF4, HLA-DQB1, ANPEP, S100A8, HCLS1, SYTL3, ST8SIA4, FCGR3A, LILRA5, RUNX3, GBP5, ICAM1, CHI3L1, TREM1, C1orf162, CMKLR1, CD86, CD163, CD40, TBC1D10C, CD6, TNFAIP3, CHST11, ST3GAL5, FCGR2A, MYO5A, APOE, IL2RB, SLC11A1, NCF2, PLCB2, MAP3K8, SAMD9L, SIGLEC12, DPYD, HCK, EMILIN2, ADM, SCPEP1, G0S2, PIK3AP1, LCK, TNFAIP6, CPM, FGL2, GPR132, ITGAM, ARHGAP9, CD72, GZMA, C3AR1, PTAFR, SIGLEC9, NCOR2, RELT, NFKBIA, TCN2, ACP5, SOCS3, RNASE6, ABI3, CSF1R, IL10RA, NCKAP1L, CD53, FCGR1A, CD4, HLA-DMA, DSE, BLVRA, CCR1, CCL8, GPNMB, TM6SF1, TYMP, GLIPR2, IRAK3, SIGLEC10, FOLR2, IL6R, TFEC, CD33, TMIGD3, HLA-DPA1, RGS1, SLC1A3, EBI3, IL4I1, TNFRSF18, PARP9, CLEC12A, CTSL, PRDM1, CD36, TNFAIP2, RAB42, PLXNC1, CXCR4, PARVG, MILR1
